Paper: PMC9338059 (part 1 of 4)
Source: Rummagene, which extracts columns of genes from supplementary tables. Genes are given as human symbols even where the study used another organism, and not in the table's order.

Column: 41598_2022_16557_MOESM2_ESM.xlsx-Proteome-protName
Caption: protein hits with changes in either thermal stability and/or abundance (Fig. 1F, Supplementary Table **S1**)  Supplementary Table S1
Genes (2191): AAK1 AAMDC AAMP ABCE1 ABCF1 ABCF2 ABCF3 ABI1 ABI2 ABL1 ABL2 ACAA1 ACACA ACAD8 ACAD9 ACADM ACADS ACAP2 ACAT1 ACBD3 ACBD7 ACLY ACOT7 ACOT8 ACOT9 ACOX1 ACSL1 ACSL3 ACSL5 ACSM3 ACSS2 ACTA1 ACTB ACTC1 ACTG1 ACTL8 ACTN1 ACTN2 ACTN3 ACTN4 ACY1 ACYP1 ADA ADAR ADAT2 ADD1 ADD2 ADH5 ADK ADNP ADPGK ADRM1 AFF1 AFF4 AGAP1 AGAP3 AGFG1 AGL AGO2 AGO4 AGPS AGTRAP AHCTF1 AHCY AHSA1 AHSP AIDA AIFM1 AIFM2 AIMP1 AIMP2 AIP AKAP1 AKR1C3 ALDH18A1 ALDH2 ALDH5A1 ALDOA ALDOB ALDOC ALG2 ALMS1 ALYREF AMPD2 AMPD3 ANAPC16 ANAPC5 ANK1 ANLN ANXA1 ANXA11 ANXA2 ANXA3 ANXA5 ANXA6 ANXA7 AP1B1 AP1M1 AP1M2 AP1S1 AP2A1 AP2A2 AP2B1 AP2M1 AP2S1 AP3B1 AP3B2 AP3D1 AP3S1 APC APEH APEX1 API5 APLP2 APMAP APOBEC3H APOBR APOC1 APOE APOL2 APOO AQR ARCN1 ARF1 ARF3 ARF4 ARF5 ARF6 ARFGEF1 ARHGAP45 ARIH2 ARL1 ARL2 ARL3 ARL8A ARL8B ARMC1 ARMC6 ARMC8 ARNT ARPC2 ARPC3 ARPC4 ARPC5 ARRB1 ARRB2 ASAH1 ASAP1 ASF1A ASH2L ASNS ASPH ATAD5 ATE1 ATF1 ATF2 ATF7 ATG13 ATG2B ATG3 ATG5 ATG9A ATN1 ATOX1 ATP4A ATP5F1E ATP5MG ATP5MK ATP5PD ATP5PF ATP5PO ATP6V0A1 ATP6V1D ATP6V1F ATRX ATXN10 ATXN2 AURKA AURKB AVEN AVL9 B3GALT4 BACH1 BAG2 BAG3 BAG4 BAG6 BAK1 BANF1 BAP1 BAX BAZ1B BBC3 BBX BCAP29 BCAP31 BCAR1 BCAT1 BCAT2 BCCIP BCL7A BCL7B BCL7C BCL9L BCOR BCR BDH2 BEX3 BEX4 BICD2 BID BIRC6 BLM BLMH BLVRB BMP2K BMS1 BNIP1 BOLA2 BOP1 BPHL BPNT1 BRAF BRCC3 BRD3 BRD4 BRD8 BROX BSDC1 BTAF1 BTD BTF3 BUB1B BUB3 BUD31 BZW1 BZW2 C12orf57 C1QBP C1orf116 C6orf58 C9orf78 CAB39 CALB1 CALD1 CALM1 CALM2 CALM3 CALR CALU CAND1 CAND2 CANT1 CAP1 CAP2 CAPG CAPZB CARF CARM1 CASC3 CASP2 CASP3 CASP6 CBFA2T3 CBL CBLB CBS CBX2 CBX3 CBX5 CCAR1 CCAR2 CCDC6 CCN6 CCNA2 CCNB1 CCNB2 CCNC CCNH CCNK CCNT1 CCNY CCT6A CCZ1 CCZ1B CD2AP CD320 CD47 CD55 CD59 CD63 CD81 CD99 CDC16 CDC23 CDC27 CDC37 CDC42 CDC42EP4 CDC5L CDC73 CDCA2 CDCA3 CDK1 CDK12 CDK2 CDK4 CDK5 CDK6 CDK7 CDK9 CDV3 CDYL CEBPZ CECR2 CELF1 CELF2 CENPC CENPF CENPU CENPV CEP85 CFDP1 CHAC2 CHAF1A CHAF1B CHCHD4 CHD3 CHD4 CHD5 CHEK1 CHERP CHID1 CHMP5 CHTOP CIAO1 CINP CISD1 CISD2 CIZ1 CKAP2 CKAP5 CKLF CLCC1 CLCN7 CLIC1 CLIC4 CLINT1 CLIP1 CLP1 CLPB CLPP CLPX CLSPN CLU CMBL CMC2 CMC4 CMPK2 CNBP CNDP2 CNN1 CNN2 CNOT1 CNOT2 CNOT3 CNOT4 CNOT9 CNPY2 CNPY3 CNST COA3 COA4 COA6 COA7 COASY COIL COMT COPA COPB1 COPB2 COPG1 COPG2 COPRS COPS4 COPS5 COPS6 COPS7A COPS7B COPS8 COPZ1 COQ8A COQ9 CORO6 CORO7 COTL1 COX17 COX20 COX5B COX6C CPNE1 CPNE3 CPSF1 CPSF2 CPSF3 CPSF6 CPSF7 CPT1C CPT2 CPVL CRCP CREB1 CRIPT CRK CRKL CRLF3 CRPPA CRTAP CRTC2 CSDE1 CSE1L CSK CSN2 CSN3 CSNK2B CSRP1 CSTF1 CSTF2 CSTF3 CTAG2 CTBP1 CTBP2 CTCF CTCFL CTDP1 CTH CTSA CTSV CTU2 CUL1 CUL2 CUL3 CUL4A CUL4B CUL5 CUTC CWC15 CWF19L1 CXXC1 CYCS DBNL DBR1 DCAF1 DCAF6 DCAF7 DCK DCPH1 DCPS DCTD DCTN1 DCTN2 DCTN3 DCTN4 DCTN5 DCTN6 DCUN1D1 DCUN1D5 DCXR DDAH2 DDB1 DDB2 DDHD2 DDI2 DDOST DDTL DDX1 DDX17 DDX18 DDX21 DDX23 DDX24 DDX27 DDX3X DDX3Y DDX4 DDX41 DDX42 DDX46 DDX47 DDX49 DDX5 DDX50 DDX56 DDX59 DDX6 DECR1 DEK DFFA DHFR DHRS4 DHRS7 DHX15 DHX16 DHX29 DHX36 DHX38 DHX57 DHX8 DHX9 DIDO1 DIP2B DIS3 DKC1 DLD DLG1 DLG2 DNAAF10 DNAJC19 DNM1L DNM2 DNMT1 DNPH1 DPH1 DPH2 DPH3 DPH5 DPH7 DPP3 DPP7 DPP8 DPP9 DR1 DRAM2 DRG1 DRG2 DTD1 DUS3L DUT DVL2 DVL3 E4F1 EAPP EBNA1BP2 ECH1 ECI1 ECI2 ECPAS EDC3 EDC4 EDF1 EEA1 EEF1A1 EEF1B2 EEF1D EEF1G EEF2 EEFSEC EFHD1 EFHD2 EGLN1 EHBP1 EHD1 EHD2 EHD3 EHD4 EHMT1 EHMT2 EIF1 EIF1B EIF2A EIF2D EIF3A EIF3B EIF3C EIF3E EIF3G EIF3H EIF3I EIF3J EIF3K EIF3L EIF3M EIPR1 ELAVL1 ELF1 ELF2 ELOA ELOB ELOC ELP1 ELP2 ELP3 ELP4 ELP5 ELP6 EMC1 EMC4 EMD EMG1 ENAH ENSA EP300 EPCAM EPN1 EPN3 EPS15 ERAP1 ERBIN ERCC2 ERH ERMP1 ERO1A ERO1B ERP29 ERP44 ESF1 ESPN ESS2 ESYT1 ETFA ETFB ETNK1 EVL EWSR1 EXOC4 EXOC6 F11R FABP5 FAF1 FAHD1 FAS FBLL1 FBXO3 FBXO5 FBXO6 FBXW9 FCHO1 FDPS FDX1 FEN1 FHL3 FHOD1 FKBP2 FKBP3 FKBP4 FKBP5 FKBP8 FKBP9 FKBPL FLII FLNA FLNB FLNC FLOT1 FLOT2 FMC1 FN3K FNBP4 FNTA FOXK1 FOXO3 FOXO4 FOXO6 FPGT FSCN1 FTO FUBP1 FUBP3 FUS FXN FXR1 G3BP1 G3BP2 G6PD GAA GAB2 GABPA GAGE1 GAGE4 GAGE5 GAGE6 GAGE7 GAK GALE GALK1 GALK2 GALM GALNS GAN GANAB GATA1 GATA2 GATC GATD3 GCAT GCC2 GCHFR GCN1 GCSH GFAP GFM1 GFPT1 GGA1 GGCT GGH GGPS1 GID8 GINS3 GINS4 GIPC1 GIT1 GLA GLOD4 GLRX3 GLTP GMDS GMEB1 GMEB2 GMFB GMFG GMPPA GMPPB GMPR GMPR2 GNA13 GNAI1 GNAI2 GNAI3 GNAL GNAO1 GNAQ GNAS GNAT1 GNAT2 GNAT3 GNB1L GNE GNL1 GNPNAT1 GNS GOLT1B GON7 GOSR1 GOSR2 GPBP1 GPD1L GPD2 GPHN GPKOW GPN1 GPN3 GPS2 GPX4 GRB10 GRB2 GRHPR GRIN1 GRN GRWD1 GSE1 GSK3A GSK3B GSPT2 GSTK1 GSTM1 GSTM2 GSTM3 GSTM4 GSTO1 GSTP1 GSX1 GTF2I GTPBP4 GTSE1 GTSF1 GYS1 H1-10 H2AX H2AZ1 H2AZ2 H2BC12L HABP2 HACL1 HACL2 HADHA HADHB HAGH HAT1 HAUS1 HAUS6 HAUS7 HAUS8 HBB HBD HBE1 HBG1 HBG2 HBS1L HBZ HCCS HCFC1 HCLS1 HDAC1 HDAC2 HDAC3 HDAC6 HDAC7 HDDC2 HDDC3 HDGF HDHD3 HEBP1 HEBP2 HELZ HEMGN HEMK2 HEPH HERC1 HERC4 HEXA HEXB HGH1 HIBCH HIC2 HINT1 HINT2 HINT3 HK1 HK2 HK3 HKDC1 HLTF HM13 HMGB1 HMGB2 HMGB3 HMGCL HMGN1 HMGN2 HMGN3 HMGN4 HMGN5 HMOX2 HNRNPC HNRNPD HNRNPF HNRNPK HNRNPL HNRNPM HNRNPR HNRNPU HOOK3 HPCA HPRT1 HSBP1 HSD17B10 HSDL1 HSDL2 HSF1 HSPA9 HSPB1 HTRA2 HUS1 HUWE1 HYOU1 HYPK IBTK ICA1 ICAM1 IDE IDH3A IDH3B IDH3G IDI1 IFI30 IGBP1 IGF2R IKBKG IKZF1 IKZF3 IL18 IL3RA ILF2 ILF3 IMPA1 IMPA2 INPPL1 INTS11 INTS12 INTS7 INTS9 IPO11 IPO5 IPO7 IPO9 IRAK4 IRGQ IRS2 ISCA2 ISOC1 ISOC2 IST1 ISY1 ISYNA1 ITGAM ITPA IWS1 JUND KAT7 KAT8 KCMF1 KCTD3 KCTD5 KDM1A KDM3B KDM8 KEAP1 KHDC4 KHK KHSRP KIF11 KIF15 KIF23 KIF2A KIF2C KIF4A KIF5A KIF5B KIF5C KIFAP3 KLC1 KLC2 KLC3 KLC4 KLF1 KMT2A KMT2C KMT2D KMT2E KNL1 KNSTRN KPNB1 KTN1 KYAT3 LAGE3 LAMP1 LARP1 LARP4 LASP1 LBR LCOR LDAH LDB1 LDB2 LDHA LDHAL6A LDHB LDHC LEMD2 LEMD3 LEO1 LETM1 LETM2 LIMA1 LIMD1 LIMD2 LIMS1 LMAN1 LMAN2 LMNA LMNB1 LMNB2 LMO2 LRBA LRWD1 LSM12 LSM2 LSM3 LSM6 LSM8 LSR LTV1 LUC7L LUZP1 LYAR LYL1 LYRM2 LYRM4 LZIC MACF1 MAEA MAFF MAGOHB MAIP1 MAK16 MANBA MANF MAP1A MAP1B MAP1S MAP2 MAP4 MAP7 MAPK1 MAPK3 MAPT MARK2 MARK3 MAST1 MAST2 MAST3 MAST4 MASTL MAT2B MATR3 MAVS MAX MAZ MBD3 MBD4 MBNL2 MBOAT7 MCCC1 MCCC2 MCFD2 MCM2 MCM3 MCM4 MCM5 MCM6 MCM7 MCMBP MCTS1 MDC1 MDN1 MECP2 MECR MED1 MED10 MED15 MED16 MED18 MED21 MED22 MED24 MED25 MED26 MED28 MED29 MED30 MED4 MEF2A MEF2C MEMO1 MEPCE MESD MFAP1 MGME1 MGST2 MIA2 MICU1 MIEN1 MIER1 MIF MINK1 MIPEP MIS12 MITF MKLN1 MLEC MLLT1 MLX MMS19 MOB1A MOB1B MON1B MORC3 MOV10 MPI MPP2 MPZL1 MRE11 MRGBP MRI1 MRM1 MRM3 MRPL58 MRTFB MSH2 MSH3 MSH6 MSI2 MT-CYB MTA2 MTA3 MTBP MTCH2 MTDH MTFR1 MTHFS MTMR2 MTPN MTREX MTX1 MXRA7 MYADM MYCBP MYDGF MYH10 MYH14 MYH6 MYH9 MYL4 MYL6 MYL6B MYL9 MYLK MYO1D MYO6 MYZAP MZT2A MZT2B N4BP1 N4BP2 NAA10 NAA11 NAA15 NAA16 NAA25 NAA30 NAA50 NACA NAGA NAGK NAMPT NANP NASP NBN NCBP1 NCBP2 NCOA1 NCOA3 NCOA6 NCOA7 NCOR1 NCOR2 NDE1 NDOR1 NDRG2 NDRG3 NEBL NEDD1 NEDD4 NEDD8 NEK9 NELFA NELFE NEMF NENF NFS1 NFU1 NFX1 NFYB NFYC NGLY1 NGRN NHEJ1 NIBAN1 NIP7 NIPBL NISCH NIT1 NIT2 NKAP NLE1 NLRP2 NLRP3 NMD3 NME1 NME2 NMI NMT1 NMT2 NOB1 NOL11 NOL12 NOL7 NOL8 NOLC1 NOMO1 NOMO2 NOMO3 NONO NOP14 NOP16 NOP2 NOP56 NOP58 NPAT NPC1 NPC2 NPLOC4 NPM1 NPM3 NPRL3 NPTN NQO1 NQO2 NR2C2 NRBF2 NRBP1 NRDC NSDHL NSF NSRP1 NSUN2 NSUN4 NSUN5 NT5C3A NTMT1 NTPCR NUBP1 NUBP2 NUBPL NUCB1 NUCB2 NUCKS1 NUDC NUDT16L1 NUDT21 NUDT3 NUDT4 NUDT5 NUDT9 NUFIP2 NUMA1 NUMB NUP35 NUP37 NUP42 NUP43 NUP50 NUP54 NUP58 NUP62 NUP85 NUP93 NUP98 NUSAP1 NUTF2 OARD1 OAT OGA OGFR OGT OLA1 OPA1 OPTN OR4F3 ORC2 OS9 OSBP OSGEP OTUB1 OTUD4 OTUD5 OXA1L OXR1 OXSM OXSR1 P3H1 P4HA1 P4HB PA2G4 PAAF1 PABPC1 PABPC3 PABPC4 PABPC5 PABPN1 PACS1 PAFAH1B1 PAGE1 PAGR1 PAIP1 PAK1 PAK2 PAK4 PALM PAM16 PANK2 PANK4 PARK7 PARN PARP1 PASK PATL1 PBDC1 PBK PBX2 PCBP1 PCBP2 PCBP3 PCCA PCCB PCF11 PCM1 PCNA PCNP PDCD4 PDCD5 PDCL3 PDE12 PDIA3 PDIA4 PDIA5 PDIA6 PDK3 PDPK1 PDPR PDRG1 PDS5A PDS5B PDXK PEBP1 PELP1 PEPD PER3 PEX14 PEX19 PFDN1 PFDN2 PFDN4 PFDN5 PFDN6 PGAM1 PGAM2 PGAM4 PGK1 PGK2 PGM2 PGM3 PGP PHAX PHB1 PHB2 PHF14 PHF2 PHF23 PHF3 PHF5A PHF6 PHGDH PHPT1 PHRF1 PI4KB PIMREG PIN1 PIN4 PINX1 PJA2 PKP3 PLCB3 PLCG1 PLCH1 PLCL1 PLCL2 PLEC PLIN1 PLIN2 PLIN3 PLK1 PLOD1 PLOD2 PLOD3 PLP2 PLRG1 PML PMM2 PMPCB PMS2 PNISR PNPO PNPT1 POGZ POLDIP3 POLR1C POLR1G POLR2A POLR2B POLR2C POLR2G POLR2I POLR2J POLR3C POLR3D POLR3E POLR3F POLR3G POLR3H POLR3K POMC POMP POP1 POP4 POTEE POTEF POTEI POTEJ PPCS PPDPF PPIA PPIB PPID PPIE PPIF PPIG PPIH PPIL1 PPIL3 PPIL4 PPIP5K1 PPIP5K2 PPM1A PPM1B PPM1F PPM1G PPM1H PPME1 PPOX PPP1CA PPP1CB PPP1R12A PPP1R13L PPP1R2 PPP1R3A PPP2R1A PPP4C PPP4R1 PPP4R2 PPP5C PPP6R1 PPP6R2 PPP6R3 PPT1 PPWD1 PQBP1 PRCC PRDX1 PRDX2 PRDX3 PRDX4 PRDX5 PRDX6 PREB PREP PRKDC PRKRA PRMT1 PROCR PRPF19 PRPF3 PRPF31 PRPS1 PRPS1L1 PRPS2 PRR12 PRR3 PRRC1 PSIP1 PSMA8 PSMD1 PSMD2 PSMD3 PSMD4 PSMD5 PSMD6 PSMD7 PSMD8 PSMD9 PSME1 PSME2 PSME3 PSME4 PSMF1 PSMG1 PSMG2 PSMG3 PSPC1 PTAR1 PTBP1 PTBP3 PTER PTGES2 PTGFRN PTGR1 PTGR3 PTK2 PTK7 PTMA PTMS PTPA PTPRA PTS PUF60 PUM1 PUM2 PURA PURB PUS3 PUS7 PUS7L PWP1 PYCR2 PYGB PYGL PYM1 PYURF QDPR QTRT2 RAB10 RAB12 RAB13 RAB14 RAB15 RAB1A RAB1B RAB21 RAB2A RAB2B RAB31 RAB35 RAB4A RAB5A RAB5B RAB5C RAB6A RAB6B RAB7A RAB8A RAB8B RAB9A RABL6 RAC1 RAC2 RAC3 RACK1 RAD1 RAD21 RAD50 RAD51 RAD9A RAE1 RAF1 RAI1 RALA RALB RALY RAN RAP1A RAP1B RAP2A RAP2B RAP2C RB1 RBBP4 RBBP5 RBBP6 RBBP7 RBM10 RBM12 RBM14 RBM15 RBM17 RBM22 RBM24 RBM25 RBM27 RBM3 RBM33 RBM38 RBM39 RBM4 RBM42 RBM47 RBM4B RBM5 RBM6 RBM8A RBMX RBP2 RBPJ RBX1 RC3H1 RCC1 RCC1L RCC2 RCCD1 RCN1 RCN2 RCN3 RDH14 REEP6 RENBP REPS1 RERE REST RFC1 RFC2 RFC3 RFC4 RFC5 RFESD RFK RFX1 RFX5 RFX7 RGPD1 RGPD2 RGPD3 RGPD4 RGPD5 RGPD8 RGS10 RGS11 RHEB RHOA RHOC RHOG RIDA RIF1 RILP RING1 RIOK1 RIOK2 RIOX1 RIOX2 RIPK2 RMDN3 RNASE8 RNF14 RNF25 RO60 ROCK1 ROCK2 RPA1 RPA2 RPAP1 RPAP3 RPE RPEL1 RPF2 RPIA RPL14 RPN1 RPN2 RPP14 RPP25 RPP30 RPP38 RPP40 RPRD2 RRAGC RRAGD RRAS2 RRBP1 RREB1 RRM1 RRP1 RRP15 RRP1B RRP36 RRS1 RSBN1 RSF1 RSRC1 RSU1 RTCA RTCB RTF1 RTF2 RTN1 RTN2 RTN3 RTN4 RTRAF RUFY1 RUFY3 RWDD1 RWDD4 RXRA RXRB RXRG RYBP RYR1 S100P SAAL1 SAE1 SAFB SAFB2 SAR1A SAR1B SARNP SART3 SASH1 SASS6 SATB2 SBDS SBNO1 SCAF8 SCAI SCLY SCP2 SCRIB SCYL1 SCYL2 SDC2 SDE2 SDHA SDSL SEC13 SEC63 SELENOH SELENOK SELENOS SEPHS2 SERF1A SERF2 SESN2 SET SETD3 SF3A1 SF3A2 SF3A3 SF3B1 SF3B2 SF3B3 SF3B4 SF3B5 SF3B6 SFPQ SFXN1 SGF29 SGTA SGTB SHC1 SHPK SIAE SIN3A SIPA1 SIX5 SKA3 SKIC8 SKP1 SLIRP SLK SLTM SMAD4 SMAP1 SMAP2 SMC1A SMC2 SMC3 SMC4 SMIM7 SMNDC1 SMTN SMU1 SND1 SNF8 SNIP1 SNRPA SNRPD1 SNRPD2 SNRPD3 SNW1 SNX1 SNX12 SNX2 SNX27 SNX3 SNX5 SNX6 SNX8 SNX9 SOCS2 SON SOX12 SOX7 SP1 SP100 SP3 SPAG1 SPAG7 SPAG9 SPART SPC24 SPCS2 SPEN SPG21 SPRY4 SPTBN1 SPTLC2 SRA1 SRCAP SREK1 SRF SRP14 SRP19 SRP54 SRP68 SRP72 SRPK1 SRPK2 SRPRA SRRM1 SRRM2 SRRT SRSF1 SRSF3 SRSF7 SRSF9 SS18L1 SSBP1 SSBP3 SSBP4 SSNA1 SSPN SSRP1 SSU72 STAG1 STAG2 STAM STAM2 STAT1 STAT3 STAU1 STAU2 STIM1 STIP1 STK24 STK25 STK26 STK3 STK38 STK4 STMN1 STMN2 STMN3 STMN4 STRAP STRBP STRN STRN3 STRN4 STT3A STT3B STX7 SUGP1 SUGP2 SUMF2 SUMO1 SUMO2 SUMO3 SUOX SUPT4H1 SUPT5H SUPT6H SUPV3L1 SURF6 SVBP SYAP1 SYF2 SYK SYMPK SYNC SYNM SYNRG SZRD1 TACC1 TACC3 TADA3 TAF10 TAF15 TAF5 TAF6L TAF7 TAF8 TAL1 TAMM41 TARBP2 TASOR TBCA TBCC TBCD TBCE TBL1X TBL1Y TBL3 TBPL1 TBX22 TCAF1 TCEA1 TCF12 TCF20 TCF25 TCF4 TDRD3 TECR TERF2 TES TFAM TFCP2 TFDP1 TFG TFR2 TFRC TGFB1 TGM2 TGM4 TGS1 THEM4 THOC2 THOC3 THOC5 THOC6 THOC7 THOP1 THYN1 TIA1 TIAL1 TIMM10 TIMM13 TIMM23 TIMM44 TIMM50 TIMM8B TIMM9 TIPIN TIPRL TJAP1 TJP2 TKFC TKT TLE1 TLE2 TLE3 TLE4 TLK1 TLK2 TLN1 TLN2 TMA16 TMA7 TMED2 TMED7 TMED8 TMED9 TMF1 TMLHE TMOD1 TMOD2 TMOD3 TMUB1 TMX1 TMX2 TMX3 TMX4 TNIK TNPO1 TOE1 TOM1 TOMM22 TOMM34 TOMM40 TOP2A TOP3B TOR1B TOR3A TOX TOX3 TOX4 TP53BP2 TP53RK TPD52 TPD52L1 TPD52L2 TPM1 TPM3 TPM4 TPMT TPP1 TPP2 TPR TPT1 TPX2 TRAF2 TRAP1 TRAPPC14 TRIM24 TRIM28 TRIP10 TRIP12 TRIP6 TRIR TRMT1 TRMT11 TRMT1L TRMT61A TRPV2 TRUB1 TSFM TSN TSNAX TSR2 TSR3 TTC1 TTC19 TTC38 TTC4 TUFM TUT4 TWF1 TWF2 TWSG1 TXLNA TXLNB TXLNG TXNL1 TXNRD1 TXNRD2 TYRP1 TYW3 TYW5 U2AF1 U2AF2 U2SURP UAP1 UBA1 UBA3 UBA5 UBA6 UBAC1 UBAP2 UBB UBC UBE2F UBE2H UBE2I UBE2K UBE2M UBE2N UBE2O UBE2S UBE2T UBE3A UBE4B UBFD1 UBL4A UBL7 UBQLN2 UBR2 UBR4 UBR5 UBR7 UBTF UBXN1 UBXN4 UBXN7 UCHL3 UCHL5 UCK1 UCK2 UCKL1 UFC1 UFD1 UGDH UIMC1 UMAD1 UMPS UNK UPF1 UQCC1 UQCR10 UQCRB UQCRC1 UQCRC2 UQCRH URM1 USE1 USF2 USO1 USP9X UTP18 UTP4 VAC14 VAMP2 VAMP3 VAMP8 VAPA VAPB VASP VAT1 VBP1 VDAC1 VDAC2 VDAC3 VEZF1 VPS28 VPS29 VPS35 VPS36 VPS4A VPS4B VPS51 VTA1 VTI1A VTI1B WAPL WASF2 WBP11 WBP2 WBP4 WDCP WDFY1 WDHD1 WDR1 WDR11 WDR12 WDR18 WDR26 WDR33 WDR36 WDR4 WDR43 WDR44 WDR48 WDR5 WDR55 WDR6 WDR70 WDR73 WDR74 WDR77 WDR82 WDR89 WDR91 WIPF1 WIPF3 WIPI2 WIZ WNK1 WNK2 WNK4 XPO1 XPO4 XPO5 XPO7 XPOT XRCC3 XRCC5 XRCC6 XRN1 XRN2 XTBD1 XYLT1 YAF2 YDJC YIF1B YIPF3 YIPF4 YKT6 YLPM1 YRDC ZC3H4 ZC3H6 ZC3H8 ZC3HC1 ZFP91 ZFPL1 ZFPM1 ZFR ZFYVE19 ZMAT2 ZMIZ2 ZMPSTE24 ZMYM2 ZMYM3 ZMYM4 ZPR1 ZYX

Column: 41598_2022_16557_MOESM2_ESM.xlsx-HitProtein-protName
Caption: protein hits with changes in either thermal stability and/or abundance (Fig. 1F, Supplementary Table **S1**)  Supplementary Table S1
Genes (47): AAK1 AGL AURKA AURKB BCR BMP2K C1QBP CAND2 CCNC CDK2 CDK5 CENPC CHEK1 CSK DPP9 DVL3 FUS GAK GRWD1 GSK3A GSK3B HADHA HEBP1 HMGN2 IRAK4 ITGAM LUZP1 MARK2 MARK3 MCCC1 MTX1 MYLK OXSR1 PAK4 PDPK1 PMPCB PWP1 RB1 SLK SNX5 SNX6 STK25 STK26 STK38 SYNM TFAM UQCRC1

Column: 41598_2022_16557_MOESM2_ESM.xlsx-HitProtein-geneName
Caption: protein hits with changes in either thermal stability and/or abundance (Fig. 1F, Supplementary Table **S1**)  Supplementary Table S1
Genes (85): AAK1 AGL ALDH1B1 AURKA AURKB BCR BMP2K C1QBP CAMK2D CAMK2G CAMKK1 CAMKK2 CAND2 CCNC CDK11B CDK2 CDK5 CENPC CERT1 CHEK1 CSK CSNK2A2 CTNNB1 DOP1B DPP9 DVL3 FDXR FECH FUS GAK GRWD1 GSK3A GSK3B HADHA HEBP1 HMGN2 HNRNPA1 HNRNPA1L2 HNRNPDL IRAK4 KRT18 LUZP1 MAP2K4 MAP3K7 MAPK14 MAPK8 MARK2 MARK3 MCCC1 MRPL2 MRPL3 MRPL46 MRPL47 MRPS22 MRPS27 MTX1 MYLK NARS2 NUP133 NUP155 OXSR1 PAK4 PDPK1 PHKB PMPCA PMPCB PRKAR2A PWP1 RB1 SLC25A24 SLK SNRNP70 SNX5 SNX6 SPR SRM STK25 STK26 STK38 SUCLA2 TFAM TMEM109 TXNDC15 UQCRC1 VIM

Column: 41598_2022_16557_MOESM2_ESM.xlsx-Kinase_benchmark-ProteinNAME
Caption: protein hits with changes in either thermal stability and/or abundance (Fig. 1F, Supplementary Table **S1**)  Supplementary Table S1
Genes (189): AAK1 ABL1 ABL2 AKT1 AKT2 ARAF ATM ATR AURKA AURKB BAZ1B BMP2K BRAF BTK BUB1 BUB1B CAMK1D CAMK2D CAMK2G CAMKK1 CAMKK2 CDC42BPA CDC42BPB CDK1 CDK11B CDK12 CDK2 CDK4 CDK5 CDK6 CDK7 CDK9 CHEK1 CHEK2 CHUK CIT COQ8A CSK CSNK1A1 CSNK1D CSNK1G1 CSNK1G2 CSNK1G3 CSNK2A1 CSNK2A2 DYRK1A EEF2K EIF2AK1 EIF2AK4 FER GAK GRK2 GRK3 GSK3A GSK3B IKBKB ILK IRAK1 IRAK4 KSR1 LIMK2 LYN MAP2K1 MAP2K2 MAP2K4 MAP2K7 MAP3K2 MAP3K20 MAP3K4 MAP3K7 MAP4K2 MAP4K4 MAP4K5 MAPK1 MAPK10 MAPK12 MAPK14 MAPK3 MAPK7 MAPK8 MAPK9 MAPKAPK2 MAPKAPK3 MAPKAPK5 MARK2 MARK3 MAST1 MAST2 MAST3 MAST4 MASTL MATK MINK1 MKNK1 MLKL MYLK NEK1 NEK7 NEK9 NRBP1 NRBP2 OXSR1 PAK1 PAK2 PAK4 PASK PBK PDK1 PDK3 PDPK1 PHKG2 PIK3C2A PIK3CA PIK3CB PIK3CD PIK3CG PIK3R4 PIP4K2A PKN1 PLK1 PRKAA1 PRKACA PRKACB PRKAG1 PRKAR2A PRKCA PRKCB PRKCD PRKCE PRKCI PRKCQ PRKD2 PRKDC PRP4K PTK2 PTK2B PTK7 PXK RAF1 RFK RIOK1 RIOK2 RIOK3 RIPK1 RIPK2 RNASEL ROCK1 ROCK2 RPS6KA1 RPS6KA2 RPS6KA3 RPS6KA5 RPS6KA6 RPS6KB1 RPS6KC1 SCYL1 SCYL2 SCYL3 SGK3 SLK SMG1 SRPK1 SRPK2 STK10 STK11 STK24 STK25 STK26 STK3 STK38 STK4 STRADA SYK TAOK1 TAOK3 TBK1 TEC TLK1 TLK2 TNIK TNNI3K TP53RK TTK TTN ULK3 VRK1 WNK1 WNK2 WNK4
